Paper: PMC13691338
Gene lists read by software from the paper's tables and supplementary files (Rummagene). Names were converted to human gene symbols, whatever the organism studied; row order is not kept.

Column: v1.xml-Table_I-Gene
Genes (5): CD44 GAPDH CD38 BAX IL6
